Source: Rummagene, which extracts columns of genes from supplementary tables. Genes are given as human symbols even where the study used another organism, and not in the table's order.

Genes (24): ADIPOQ, AKT1, ALB, APOB, CACNA1A, CACNA1C, CAT, CAV1, CTNNB1, CYP3A4, ESR1, F2, IGF1, IL1B, IL6, INS, MAPK1, MMP9, PPARA, PPARG, PRKCD, STAT1, TNF, TP53
Column: medi-102-e36146.nxml--Name
Caption: we imported the PPI network processed by the STRING database was imported into Cytoscape 3.9.**1**  Network topology parameters of core targets in PPI networkINSALBAKT1IL6PPARGTNFTP53CTNNB1IL1BIGF1ESR1PPARAMMP9CATMAPK1CAV1ADIPOQSTAT1CYP3A4APOBPRKCDF2CACNA1ACACNA1C

Paper: PMC10659618
